Paper: PMC12219335
Source: Rummagene, which extracts columns of genes from supplementary tables. Genes are given as human symbols even where the study used another organism, and not in the table's order.

Column: 13046_2025_3438_MOESM5_ESM.xlsx-Fig2-Unnamed_1
Genes (20): ARG1, CD274, CD276, CD47, CD8A, CTLA4, CXCL13, FOXP3, GZMB, HAVCR2, HIF1A, IL10, LAG3, LAYN, NT5E, PDCD1, PDCD1LG2, TGFB1, TIGIT, VEGFA
